Paper: PMC11711495 (part 3 of 8)
Source: Rummagene, which extracts columns of genes from supplementary tables. Genes are given as human symbols even where the study used another organism, and not in the table's order.

Column: 41467_2024_54715_MOESM5_ESM.xlsx-L4_Moderate_vs_NA-Gene_name
Genes (1308): ATL1, NGEF, INTS10, MGST1, ALDH6A1, CETN2, HSPA1A, CFAP298, ANKS1B, AMPD2, LRRC8A, SLC2A1, ALDH9A1, ATP6V0E2, CLCN7, KANSL1, ETS2, RPS18, DTNB, TAOK2, R3HDM4, DDB1, HNRNPH2, BRF1, LZTS3, PRDM2, GDI1, MT1F, PREP, LDOC1, DOHH, RANBP1, RPL21, ABCD3, LRRTM4, NTNG1, EGR1, CADM4, NAP1L5, CERK, R3HDM2, GABRB2, ZMIZ2, EGFL7, MRPL57, ALDH1L1, LETM1, PDCD7, RNF44, SF3B6, PTGDS, TUBA4A, SVIP, NDUFAF3, RPL14, CHN1, MYADM, PGRMC1, PPP1R11, TPGS2, NT5C3B, RHOBTB2, NEUROD6, ANTKMT, POU2F1, PTGES3, ATP2B2, STARD3, PAK3, TPCN1, VOPP1, RAB40C, DHX9, PPP1CC, DYNC1LI1, SCOC, IDH3A, PALM, HS6ST3, MIB2, CLIC4, CEND1, SCD, MVD, SF3B2, SLC44A2, KDM5C, UBE2N, NRSN2, PRXL2B, CCT7, PAM, PLEKHB2, PTPRF, STAT4, PRKCA, RPL10, SLC38A1, RUNDC3B, GPHN, VIM, ITGB8, GPX3, BSG, PSME3, RABGAP1, IFI6, ARCN1, CDH8, REPS2, EXD3, LMTK3, LRP3, VEZT, DHFR, PACSIN1, PSMF1, ATF2, UPF1, TUB, INF2, PIAS1, ATP6V1F, GOLGA8B, SPP1, IFITM3, DYNLL2, PAF1, MROH1, CABP1, PKIA, SLC6A7, ENAH, CAPNS1, CLSTN3, ACOT8, MPC2, PCYT2, TRAPPC9, VSIR, LZTS1, ARPC4, RFNG, PRR13, HSPA5, TBCB, MED12L, NTRK3, NME1, CIRBP, SHISAL1, CTSD, TMEM50B, DDAH1, ARPP21, ITM2B, ICAM5, CSMD3, HEPN1, CD74, EHBP1, DCTD, SNRNP25, CPLX1, PRKCSH, HNRNPDL, RNF7, PPP1R21, PPDPF, BTBD8, PCSK1, AHNAK, RPS14, REPS1, FKBP8, GTF3C1, RPS19, MSANTD3-TMEFF1, PEF1, WASL, SORBS1, RNMT, FKBP5, NR1D2, LYNX1, BBOF1, CHGA, RER1, PPP2R5B, FAM81A, GNAZ, TCEA2, MOB2, SLC9A1, LHFPL4, ZDHHC8, DDX41, TERF2IP, FADS3, DDX18, EXOSC7, C19orf53, EPB41L4B, SHISA5, PLEKHO1, DPP6, ENHO, ADRM1, DBNL, APOE, PRDX6, SLC25A44, LINGO2, SPIN1, CIPC, MDGA2, CNDP2, C6orf62, R3HDM1, SRSF8, C9orf78, BCL11A, ZBED11, PSMD10, THRB, DGUOK, CLCN6, UBTF, LAPTM4A, RPL24, PHLDA3, ATP1A3, PFDN1, EEF1A1, CACNB4, PTGR1, KCNJ10, HDAC11, FAM13B, FAF1, NTM, SAMD8, DPM2, RPL18, PNKD, NR2F6, FN3KRP, SELENOK, RASGRF1, WDR82, RALGAPA1, CHRM1, C22orf39, RGS4, ALCAM, HSPE1, FBXL19, MAZ, JPH4, TSPYL2, PNMA8B, IFITM2, CAMLG, CNTN5, NCBP2AS2, E4F1, POLR2A, PDE1B, RPL7L1, KAT8, C1QBP, CC2D1A, NPTXR, CLSTN2, RBFOX2, CPNE1, FASTK, UNC13A, SEC14L5, TMEM245, TEF, RAB11FIP4, SMIM29, RNF187, FKBP2, NOVA2, TADA3, PAQR4, TTYH1, PAIP2, RPS10-NUDT3, SPOCK2, LPCAT4, B4GALT6, TUBA1A, CPNE4, TIPRL, ZNF593, ACTN4, PSMC2, AZIN1, FXYD7, OGFR, FNDC4, OBSL1, SOX9, CRIP2, SSR4, TOMM40, UNC79, SUGP1, BEX2, TMA7, SPECC1, GSN, SDC4, CSTB, TUBB2B, UPK3BL1, TPP1, CCDC12, TM7SF2, SLC25A27, SNTA1, DCLK2, SHANK2, NUMB, PBXIP1, FAM20C, SLC38A2, SPAG9, UBXN1, RNF130, ARL2BP, SLC44A1, CDIP1, PSMA3, GIPC1, SERF2, CDK5R2, MAFG, LRRTM3, SNRPE, REXO1, PNPLA8, CMIP, CSRP1, EHBP1L1, PAK1, CRYM, GAMT, SLC35D4, G3BP2, RPL6, IGFBP7, C2CD2L, PI4K2A, MRPL41, KALRN, PDPK1, PPFIA3, SYT5, KLHDC10, DYNLT3, MT-ND2, POLR2J, MGAT5B, HMGB1, CHMP2A, YPEL3, UBE2J2, PIANP, LUC7L, PCBP4, SLC14A1, H3-3B, NAT14, CAPZB, PSMG3, TRAPPC1, DGLUCY, BLOC1S2, SELENOP, S100B, NPRL3, TNFSF12, OLFM2, MYRF, HPCA, EDC4, ASAP1, RNF208, GAD1, TMED2, CADM3, GPC1, HDAC5, EPDR1, MT1X, SNRPF, ERBIN, SIPA1L1, C11orf58, MAPRE2, LAMP2, COP1, POLR2L, ZMYM3, ADCY1, SLCO5A1, HNRNPA1, SUB1, BBS2, LRPAP1, NRN1, ANGPTL4, LDHA, MEA1, SUGP2, GALNT17, PSMD12, DENND6B, CLIP3, LRRC4C, QDPR, SLC6A1, SLC25A11, PPIB, SV2A, MAPK6, EIF4G3, NEFM, CCDC124, VPS28, PHACTR3, TBC1D9, NBL1, UBE3C, MZT2A, TMED9, RNH1, LCMT1, HEXA, HIPK1, MARK2, CACNB1, HIPK2, NGB, CYBC1, SCN3B, RPS5, CLASP1, PPP1R1B, IRS2, DDX42, TELO2, KDM5B, NDUFA5, CDH22, DNAJC18, DUSP8, STX4, FUT8, FDFT1, CABLES1, OLFM3, DGKG, DOCK4, TESPA1, HAGHL, C18orf32, DCC, UBA1, PFKP, PAM16, GTF2H5, COL5A3, HFM1, ICA1L, AMFR, CD200, FAM219A, CHRD, PLEKHA5, CDC42BPB, ARFGAP1, TRIM8, ACAP2, CIB1, CNPY2, IPCEF1, CHRNB2, TMEM70, MLC1, C1orf115, NUMA1, SRM, PCBP1, TBC1D17, KCNC1, JMJD1C, MOSMO, ABR, CACNG7, OSBPL1A, DBI, IGF2R, KXD1, BCL2L2-PABPN1, CACNA2D1, DMWD, KIF21B, ST6GALNAC5, CALM3, SGTB, ZFAND5, KIAA1191, CSNK1E, HRAS, EFR3B, GFAP, SESTD1, EPHX1, PPP1R16B, PTTG1IP, HBB, EIF4A2, CRLF1, S100A13, VAMP1, TPM4, DAB1, ATP5IF1, EMC4, RFTN1, RHBDL1, PSMB2, PDCD5, PPHLN1, GBF1, RASGRP1, UBE2H, JADE2, FAM174A, LRFN5, NAPA, ARF1, GSTM3, TM9SF4, FDX2, AP3D1, TSPYL4, CARM1, KHSRP, RUSC2, BTBD3, SYNPO, OPN3, RPS16, NECTIN1, CSRNP3, PSMG2, TMEM9, PACS1, PCDH19, HLA-E, FOXJ3, CA10, ICA1, EIF4G1, CYRIA, HRH3, TMED8, SEMA6B, HGS, MAL2, MT-ND3, TMBIM1, ELAVL3, PKNOX2, MIMS2, ABI1, DDX51, GLRA3, MNT, RPS3, PHYHIP, PCP4, AP3B2, FADS2, TAFA1, MAP3K13, APLP1, EIF2AK4, PELP1, ITGAV, RASD1, MRPS18C, SLC20A2, PIGQ, DUT, TECPR1, FAM131A, ENTPD6, MEF2D, NMRAL1, TTYH3, GFOD1, RCC1L, METTL26, SMIM10L2B, RAB24, ATP5MC2, NKAIN2, NDRG2, CORO6, MRTO4, TRIM28, RHPN1, PLPP3, ARPP19, SRRM4, U2AF2, MAP1LC3A, PLP1, RAPGEF3, KCNB1, GDI2, TPST1, GNPDA1, HPCAL4, OXLD1, SH3GLB2, NUDT11, ACOT7, CRY2, GPR155, MICAL1, SHC2, NREP, POLDIP2, PHKB, CHCHD2, CNTNAP5, VARS1, MFSD12, SF1, RAP1GAP, UGP2, DNAJC7, PPP2R2B, HSPBP1, SMIM13, CHRM3, JAKMIP1, ATXN2, PAXX, MAP4K3, CTDNEP1, CASKIN2, IQCK, METRN, SHOC2, ABCC8, GPR75-ASB3, RUNDC1, DDA1, OGDH, PITPNC1, APC2, FRA10AC1, DPM3, PPFIA2, DPF1, RPS27, SLC25A4, EFHD1, NPDC1, TMEM132A, AGT, CCDC92, RPL7, CDC42EP4, TESK1, SEZ6L2, VWF, AGBL4, NOXA1, SERPINE2, CST3, FTO, RBFOX1, SEMA3B, PICK1, ATN1, CCSER1, MGST3, TMED4, SGIP1, LMBRD2, LGALS8, CNOT7, SERP2, ETNPPL, STOM, TMEM150C, FAM216A, DHCR24, CDK14, ADCY2, PLEKHM2, CKMT1B, PPP3CA, RASGRP2, CLPTM1, KHDRBS2, DDIT4, ARPC3, DPP7, NTRK2, NAB2, ECE1, RORB, PLCB1, WBP2, HTT, RBP4, UQCRFS1, ITGB4, DESI1, DCTN2, TRMT112, DNAAF9, NAA10, RTN4R, EIF4H, XPOT, KCNMB4, TTBK1, PTK2B, SLC1A4, LRSAM1, CYTH2, CPNE6, GPC5, CINP, SIVA1, KCNH3, C6orf89, CDIPT, ADD1, TSR2, CKB, QKI, C6orf136, GRK2, BRAF, NISCH, WIPF3, PSMB6, ITM2C, TSPAN14, FGFR3, SLC25A39, IFT43, NIPAL2, HPCAL1, SLC39A10, GOLT1B, ABHD12, LRRC41, KCNV1, AHCYL1, ADAM11, FSCN1, PLK2, AIFM3, SSTR2, UBE2E3, EXTL1, RHOT1, CEP15, MED29, TNNT2, MAP4K2, AEBP2, HLA-A, SLC45A1, NOVA1, SNRPD3, SRP14, IQSEC3, NRXN3, ADGRL3, CACNG3, SKAP2, ZFYVE27, HLF, FAM107A, CHD6, RC3H2, LAPTM5, FXYD1, ASS1, GCC2, ALDH3A2, NF1, NDUFAB1, BRWD1, SNRPA1, NCALD, AGRN, ZNF791, TMEM230, BOD1L1, ENSA, ZCCHC24, CCNI, PPP2R1A, GLG1, NDUFA3, MOAP1, NLGN2, SMS, EIF4EBP2, MRPS21, EHMT2, SLC6A17, GABRA5, LAMP5, ADIRF, CRMP1, TESC, BTBD9, PRKAR1B, HBA2, LMTK2, RCC2, NFKBIA, NEFH, PPME1, MARK4, NRDC, CDH12, GAS7, TSG101, FAAH, RPL10A, MEAF6, ATF4, NFE2L1, BSN, ARRB2, MRPS6, FMN2, ZFPM2, FOXRED1, CIAO2B, INPP5A, SLC27A4, ATP5MF-PTCD1, GSTA4, YWHAH, TECPR2, EIF5A, GADD45B, IMP4, MIDN, SYNE1, PNMA6F, KIF1A, KIRREL3, PCNX2, OST4, SUMF2, FAM120B, GABRA3, F3, GUCY1B1, AGPAT1, TLN2, GATB, SNCG, PDCD6, CHD2, RABAC1, SPTB, ENY2, ERMN, GJB6, GALNT9, PRELID1, RTF1, CLDN11, AMZ2, CWC15, UBE2B, ERC1, MAL, ORAI2, TOLLIP, HOPX, RPS29, FAM3A, SYTL2, DTX3, MAP3K5, MAP4, ARF5, POLR2K, HSP90B1, CNIH2, HSPA8, EIF3L, NXPE3, NAA38, TUBB3, RBIS, PIP4K2B, MID1IP1, SART1, RPS7, COL26A1, HAGH, SYNDIG1, SLC41A3, CYB5R3, KCNF1, MYEF2, CALY, MAPK9, TAF1D, RALY, SLC3A2, GDF1, MT-ND4, FARP1, PODXL2, EIF3D, CARTPT, HMCES, ADGRB3, GNAL, MICAL2, NUCB1, SNX5, ELOF1, DPY30, ARHGDIA, GAA, GPT2, BAIAP3, HDGFL2, ZDHHC14, PURA, ALDOC, TF, ASPHD1, SLC7A5, CAMTA1, KCNS1, CEP170B, MRPL53, ZC3H13, RELL2, PPP2CB, TMEM120A, JOSD1, SLC1A2, MED24, FYN, DTNA, RTL8C, YME1L1, SYBU, PRRT2, CARMIL2, GALNT11, SVOP, MX1, RNF24, RGS11, ID2, TBCA, ATP6V1G1, NAV3, ASMTL, P4HB, SNCB, MON1B, PTP4A1, ADGRB2, GLUL, GPR37L1, NAA60, STX1A, HARS1, WIPF2, FRMD4A, AP3S1, NCSTN, GABRG3, SRCIN1, PRKCG, SLC30A3, ARL16, STRN4, RHOBTB3, TENM2, YWHAE, VMA22, BANF1, GRM7, VPS11, ADGRA1, KCNIP2, TMEM158, TPD52, ENOPH1, CHMP5, PTPRG, MFGE8, RNF220, NEURL1, ATP2B3, ACVR1B, NLRP1, EGLN1, DCXR, TIMM8B, PMP2, EFNA3, CDH18, FTL, ARL4C, DNAJC4, FAU, COXFA4, OSBPL6, ELK1, DOC2A, COPE, EPS15, TERF2, SPCS3, MT-ND6, FLOT2, RPS27L, CBLN4, SLC8A2, SPPL3, HMG20A, NUAK1, RBM3, SAMD4B, TAF10, GRIN2B, NPTX1, RPS2, ADAM15, EIF1AX, ALDH5A1, PRICKLE1, RPH3A, HM13, ACAP3, MKNK2, TMEM208, SCAF1, HSD17B12, MRPS26, PYGO2, CAP2, HDAC4, PJA2, TBK1, SLC9A6, CAPZA1, RGS7, DAG1, PFDN2, PTN, MGAT4C, NDN, STMN1, PSENEN, CTNND1, CTSA, IDH2, TRPM3, PIN4, DNAL4, RAB3C, PLXNA2, HPRT1, PMP22, PTPN5, BNIP3, EIF3I, HDAC9, MMP17, CELF4, COX5A, RPAIN, LRFN4, NOL4, SEC14L2, TMEM94, IRF2BPL, MAPRE3, NAA20, NECAB2, BRD3OS, GAP43, LSM14B, SFXN5, AKT1, NR2F1, DGKB, CACNG8, SUPT16H, PCDHGA1, TMEM222, PPP1R14C, UBFD1, EHD3, CFDP1, MADD, NCDN, PTPA, TUBG2, VGLL4, FLYWCH1, GNAS, NDUFA6, CAMK1, TXN, ST8SIA5, ADGRB1, CAMKK2, CAMK2N2, AAMP, ADK, STAT6, ISG15, NAP1L3, CCAR2, IFT122, APBA1, MT-CYB, ADGRL1, COL6A1, HSPA1B, PNPLA6, ATP5PD, TACC1, CAMK1G, DNAJC5, TRIM27, KBTBD11, TRIM39-RPP21, FBXO41, EIF4B, LYRM2, PLXNA1, NIPSNAP1, RHEB, DPP10, NOC2L, WASF3, PLPPR2, DENND3, TSC22D4, RPL29, ACOX1, MT-CO3, DIRAS1, ARFGAP2, ITSN1, ZDHHC22, IVD, PANK4, EDF1, SLC4A10, ITGA7, ASIC2, ACTR1A, NSG2, TAGLN3, TGFBR3L, SCAI, SDF4, PPP2CA, FOXO3, INO80B, DAD1, PLPPR4, USP22, TCF20, ARHGAP39, SLC25A28, CD81, TNIK, SGTA, MAOB, MRAS, TCEAL2, SBF2, SCG3, GLS2, LANCL2, CCDC6, SPOCK3, DGCR2, ASPH, TAMALIN, RTL8A, ARNT2, SMIM10L2A, PMPCA, FBXO3, MRPL18, TOM1L2, PINK1, ALDH2, CAMK4, TMEM132D, GNPTG, DNAJC8, ZFYVE21, AKAP8L, USP11, STMN3, ATP6V1G2, LANCL1, HLA-B, PIK3C2A, MRPL55, SURF2, PFDN6, FOXP1, ANO3, NPAS3, TSC22D3, HID1, SLC43A2, DNLZ, MAGI2, RBM14-RBM4, BORCS8, ACAA1, GTF2A2, WBP4, ANAPC13, CTXN1, BMPR2, THOC7, PYCR2, PNMA3, CACNA1A, ZCCHC17, UBR2, MRPL33, SLC12A2, TPPP3, EZR, TMEM141, ACADVL, MED10, SNRNP200, TIMM17A, SLC20A1, SDC3, VGF, SYT12, TCEAL5, SBNO1, BSCL2, POM121C, WLS, B4GALT5, CD83, PMM1, DRAP1, REX1BD, RAB11A, MAN2C1, PTDSS2, TMEM50A, FBXL3, ADAP1, LARP4B, FBXW7, RPL18A, ACTG1, GABRB1, CHP1, DNAL1, C3, ZC3H15, TOX, MIEN1, CRTC1, ALDOA, SFSWAP, UNC5D, FBXO44, ARF3

Column: 41467_2024_54715_MOESM5_ESM.xlsx-L4_Severe_vs_Moderate-Gene_name
Genes (2271): GALNT11, PHC2, HDDC2, RABEP1, NFAT5, CKB, MAEA, PSMD3, LRRC47, DCTN6, NAA38, MBD5, SLC25A25, VBP1, MAL2, TSPYL2, RPS19BP1, NGEF, CDKN1B, NOP53, NCBP2AS2, MRPL54, MRPL52, ABHD12, KIAA1549L, KCNAB2, KCNC2, FAM241B, RLIM, BCAP31, RPL23A, ACTR3, TAF13, TMEM151A, NFE2L1, OMG, LSM3, RPRML, TMEM130, MFSD12, ACVR1B, STX12, SPHK2, WAC, RPL5, C19orf53, RPL21, POLR2J, BCAS3, TMEM50B, ALKBH7, C6orf89, VDAC1, MGST3, ZYX, NUDC, GRM7, NPM1, VPS13D, RIMS2, FZD3, NDEL1, NDUFA8, TOMM20, RPS28, SCN2B, NAT14, PFKM, OCRL, CYTH2, WDR82, DZIP3, PSMD13, HEXIM1, CBLN2, RPS13, B4GALNT1, XRCC5, PNRC1, COPS6, RGS6, TXNL1, GABBR1, BLOC1S2, TAGLN3, FAM174A, TRIR, DNAJB6, BEX5, AIFM3, SVOP, ZNF365, OAT, MOAP1, RPH3A, HNRNPUL2, SRGAP3, OLFM1, RFNG, FDPS, DPP8, DYNLT3, RAB11FIP5, NAP1L4, PSMB1, CLTC, LZTS1, RTN1, SYT16, IDH3B, MRTFB, ATP5MC3, ATXN2L, CDKN2D, STK39, G3BP2, COL5A2, CHPF, TP53BP1, LTAP1, STUB1, GPI, NAP1L1, XTBD1, ETFB, ZC3H15, PLEKHB2, ARF3, SPTBN4, TMED9, FBXO31, MLF2, MEF2D, MATK, DYNLRB1, TMX4, JPH4, NDRG3, RETREG1, SOWAHA, RANBP9, POLR2K, GSTM3, GPR75-ASB3, KPNA5, RPL15, PNMA6A, NTM, ANKRD46, TAF1D, NIPA1, CMAS, GPX4, TNNT2, NPTXR, RSPO2, UQCRC1, DCAF10, MIB2, NDUFA9, CIT, ACYP1, KCNIP4, ATP5MC1, WWOX, FUNDC2, DDX41, TGFBR3L, NRSN2, CCT2, ENDOG, EDF1, WASF1, APOL2, CTSH, GNPTG, DCTN1, TERF2IP, DDT, ZFP91, NME1, RPS10, KCNF1, UNC5D, SOD2, SLC6A17, MFF, UBC, RPS4Y1, PGBD5, DNAAF9, CIRBP, SLC25A46, TOMM7, CCT4, MBP, NDUFC1, UQCC3, MT-CO1, DPH1, UBQLN2, TMSB10, VSTM2A, CRELD1, PAF1, PKM, UBE2QL1, PSENEN, RND1, VTI1B, RBM3, ACP2, PPFIA3, SSR4, NRN1, COPA, ELOC, CACNB1, GPS1, RPL24, RPL22, ATP6V1F, CORO6, CYCS, PITPNC1, CNTNAP5, PNMA1, COX6B1, ARHGEF7, MIF, SEM1, FAM216A, VDAC3, RPL17-C18orf32, MAN2C1, ACTN1, RCC2, FAM89B, ANXA6, CDK5R2, PICK1, AP2M1, RSL24D1, PPIA, MCFD2, PTPRD, DNAJC8, CHGA, CNTNAP2, KCNJ9, DOCK4, HNRNPAB, ARRB2, MT-ATP8, CAMK1, FXYD6, HNRNPK, ZSWIM6, PNMA8B, CLNS1A, KCTD17, CLCN6, FMN2, RHOT2, NOP10, SYNJ1, PLK2, GPR158, PTTG1IP, PSMD2, FAM131A, PPM1L, ERBIN, CPLX1, DDX39B, NFIC, NAPA, BSCL2, AIP, RNF167, GOLGA2, ECSIT, CHRD, DHFR, SLC1A2, NDUFB2, PHYHIPL, PSMD6, EPN1, CLSTN3, RER1, SH3BGRL2, HDGFL3, COX6A1, ISCA1, NR1D2, TGOLN2, GNAS, GNPDA1, KRTCAP2, GLRA3, GPC5, TMED8, DENND5B, MT-ND5, COPS3, EXOC4, RNF11, DIRAS2, MARF1, PAFAH1B1, MICAL2, CACNA1E, RAB9B, SDHC, ECHS1, DBNL, GAS7, RTN4, MICAL1, NDUFS8, DCTD, CSMD1, DYNC1LI1, TMEM205, CBX1, MT-ND2, MRFAP1L1, ATP1A2, BCAN, TMEM258, FUS, RPL36AL, DSTN, APLP2, FBXL15, LRRC73, PDP1, TSR2, RAP1GDS1, ERGIC3, PHYHIP, IER5, IGSF8, ATP5PB, RPLP2, C1QTNF4, BLCAP, SLCO5A1, SNRPN, RAB11FIP3, SLIRP, LRP11, NDUFA3, CHRM1, UQCR11, GAPDH, ZMAT3, DMXL2, APBA2, RPS5, PTPN5, FARSB, OSBPL1A, TMEM183A, OCIAD1, RAP1GAP, HARS1, AARSD1, C2orf80, SYP, PSMB7, SLC3A2, SET, PRKN, SMIM12, SBF1, DLG3, LARP6, MAG, KCTD2, CHGB, UBE3A, TUBB2B, MDGA2, SEC62, ATP6AP2, ATP5MG, MICU3, EFR3A, GABARAP, INSR, SRP19, RPL18, NARS1, HTATSF1, RPS9, CYRIA, PAK3, KAZN, ATXN7L3B, NUAK1, LRATD1, HERPUD1, PSMB6, ZNF483, NOMO1, SPAG7, NDUFS4, SLC2A1, NCKIPSD, PHB2, AMPD2, PIGX, GPC1, MXRA7, MT1F, SUPT4H1, PINK1, PRKAR1B, DHCR24, MEGF8, RPL17, GLYR1, PELI3, ROBO2, UBE2O, SNX14, PAFAH1B2, EMC3, SYT11, RPL18A, MPP1, HIGD2A, MEF2C, HINT1, NFS1, LANCL1, PFDN2, CLCN3, BTBD6, RCAN1, DCTN3, FBXO3, TCEAL6, PCSK1, NCOA7, NDFIP2, MACROD2, E4F1, SPTB, SYN3, ARPC1A, PRDX2, TMSB4X, ATP5PF, SNRPD3, SLC30A9, MTMR6, RPS4X, EIF4G2, ZDHHC8, BCAP29, NDUFA5, CISD2, NPTX1, UQCRC2, GPD1L, UBE2N, TMEM208, YPEL3, SLC25A27, MAP2K4, RAMP1, AUTS2, SUCLA2, UNC5C, ANKS1B, HMOX2, RABGAP1, GSK3A, DAPK1, PDCD5, PITPNA, ACTR1A, VPS29, NCAM2, RPL4, PSMD14, RGMA, GBA2, PPME1, SH3BGRL3, MTCH2, NMNAT2, EIF2AK2, YWHAH, EXOSC6, DDHD2, ASTN2, GPRASP1, ROMO1, NAA20, SLC9A6, CHL1, VMA22, RUNDC3A, PSMA7, CDK10, BASP1, YTHDF2, SIPA1L2, TF, SLC20A1, PRPF19, PTGR1, ATP5MK, RIMKLA, TMTC2, ACTR2, INA, ECH1, CACNA1A, YWHAQ, OTUB1, PEG3, TRUB1, ACOT8, FAM217B, NDUFB3, NDUFAF3, RTCB, BSN, SUMO3, CTIF, RPL10, NECAP1, PNMA2, TFDP2, GET3, ATP6V0B, STMN4, CNOT7, LRP1B, SELENOK, MAOB, RPS7, TCEAL8, CACNB3, ATP13A2, JPT1, CEND1, PYCR2, NEFL, SURF2, CDC34, GRINA, ATMIN, SLC23A2, CTNND2, MYEF2, ASAH1, GTF2H5, FLOT1, PCMT1, MRPL20, GDI1, CLIP3, BTF3, RAPGEF5, CCK, RBFOX3, GAP43, SIN3B, SCAMP5, PPP5C, CREG2, CAMK1G, LCMT1, MCTS1, MBTPS1, MAP1LC3B, MRPS24, NICOL1, GDE1, NDUFA1, RPL38, TM9SF2, PHAX, ATXN7L3, TARDBP, BABAM1, ZNF25, FBXO2, SMDT1, RERE, SYN1, SLC25A11, NMRAL1, COX7C, ATP6V1C1, KCND3, CHCHD2, YWHAE, APP, EWSR1, NDUFB5, PEBP1, FAM107A, FKBP3, AP3S1, PPP1R14C, TTC19, PCDH8, NKIRAS1, MYG1, EIF1B, MORF4L2, TUSC3, LAMTOR2, EPM2AIP1, SLC22A17, RPL13, MYO9A, POP7, PARK7, PPP1R2, POLR2I, PPID, TMEM59L, RPS12, PGP, SPRYD3, R3HDM1, DNAJA1, EPHB6, KIAA1191, GRB2, AGAP1, CNR1, SLC1A4, NOC2L, CCND2, BEX4, TAF9, TMEM160, PRKCB, NEDD8, ELAVL3, CADM3, TRUB2, SYNPO, MRAS, SNTG1, ELP3, NDUFA12, GPRASP2, CHID1, COA3, CAMLG, MT-ND1, SNTA1, COX5B, ACP1, DMD, SRSF7, POLR3H, GLRB, FADS3, NOXA1, JADE2, PRKAG1, AFG3L2, FAM32A, MOBP, MT1X, PJA1, NUCKS1, NLK, CXXC5, FARSA, CAB39, GADD45GIP1, CDS1, SERPINI1, CSNK2B, CDS2, PFN2, CCT6A, GRIA4, SV2B, PET100, MRPL55, DKK3, RAB5B, DNAJC5, ITFG1, SAE1, METTL26, BTBD2, CD164, VSNL1, SLC25A39, CTNNA3, MORF4L1, RUSC1, CLIP1, ESD, EIF1AX, COX5A, RPS10-NUDT3, TMA7, B4GALT6, BEX1, HLF, ATP1B1, CPLX2, SYNPR, RAB3C, SPPL3, PRXL2A, RPS23, AQP4, RCN2, INPP5F, PIGT, PLD3, ZDHHC22, TTC9B, ISCU, RTL6, CRYM, MSI2, INPP4A, FAM20B, RASGRP2, COX4I1, TLE5, ITGB1BP1, CIAO1, CYC1, PLPPR2, NEUROD6, BAG6, SH3BP5, SKIC2, UBB, UBA52, OAZ2, TSPAN3, PSMA1, SLC4A8, STMN2, TMEM222, MOB4, PVALB, NEBL, CREBL2, UFC1, CUX2, CHMP3, RPL7A, PANX2, UCHL1, TMX3, DNAL4, ARMC10, HAGHL, RNF4, PFDN5, SLC44A1, FURIN, DLC1, AP5M1, PIP4K2B, AHDC1, SCN1B, TMEM9, LPCAT4, RPAIN, PSMD4, HMCES, GLRX, ITPA, GABRD, BRD4, H2AZ1, ECPAS, SYT5, NAP1L2, IFIT1, ERH, GRIA3, UQCRQ, RPL7, C2CD2L, SCG3, B4GAT1, PRDM8, RPSA, FBXO9, KCTD1, GOT1, ZFPL1, CAMK4, PDHB, COX6C, PCSK1N, LYRM9, GRSF1, IDI1, KIAA0513, UBE2Q1, SBDS, ITPK1, MAGEH1, NDUFS5, PTP4A1, INTS1, ARB2A, CD74, OGDHL, CHD5, ADGRL3, ZBTB35, UFM1, VXN, CAMK2D, STAT6, CCDC136, IL6ST, LAGE3, IGIP, BAZ2B, TUBB4A, MLLT11, EIF4B, PCYOX1, RPS15, CBLN4, CCDC85B, CLTA, RABGAP1L, ACSL4, CCAR2, POLR2C, NDUFV1, EIF3M, PKIG, ENTPD4, MT-ND3, UHMK1, BTBD10, S100A6, PCBP1, MT-ND4, SELENOM, CSNK1D, FHL1, ZBED11, RGS4, RAB6B, TIMP2, SLC7A5, TENM4, RPL37A, NOP56, ARPC5, USP22, MICOS13, ARHGEF12, SLC25A22, SPRYD7, TNRC6A, RELL2, ATP6V1H, PRPF31, IL1RAPL1, CDH12, DYNLL1, VPS35, PGRMC1, EIF3F, HMGA1, ATP6AP1, NAXE, PRRT1, NDN, CDK5, SCAND1, NALF1, ATP5F1D, SDC3, PFDN6, NDUFC2, ATP5MF-PTCD1, DTD1, THOP1, NUDT11, FTL, AKTIP, FAM171A2, DDR1, SRSF2, ABHD8, AKAP11, MAZ, CHMP7, SLC45A1, ATP2B2, ATP1A3, ABHD14A, PRR13, PSMC3, ATP2B1, PEF1, EMC4, RAB11A, FOXP1, UNC5A, CCDC12, PI4KA, RAB2A, CDIPT, ATCAY, GRIN2A, SNRPD1, AHNAK, PNKD, MPP2, GDA, FBXW11, PDE4D, KCTD16, DTX3, FAM8A1, RHOBTB3, ZFYVE27, RRAGA, MZT2B, HDGF, CNN3, REX1BD, RNF34, TMEM147, TSLIG3B, PTMS, HPF1, DNM1L, HLA-E, PPT1, COX7B, FGF14, KHDRBS2, PSMA4, FSCN1, PNMA8A, TRIM37, CMTM4, CDC123, ESYT2, COX16, ASS1, RPS27A, NTPCR, MRTO4, CCDC124, CAPRIN1, BBS7, SCG2, TMEM14A, RPL31, TRAPPC1, MRPL35, OLA1, RCAN2, LONRF2, DHX9, MKKS, DNLZ, SCG5, CLDN5, CHURC1, DYNLL2, PRKCZ, POLR2E, MAPK4, USP11, RNASEK, SCYL1, TRAPPC3, EXOC5, SLC6A1, CCT3, ELAVL4, MRPS7, MED13L, STAT1, IFITM2, PSME3, DDX1, COXFA4, SRP9, NBL1, DNPH1, PTPRN2, NDUFA2, TALDO1, MACROH2A1, UQCC2, GLS2, CYRIB, DLD, ASTN1, DDRGK1, LGI3, PON2, CS, EIF2S3, TMEM41B, PGRMC2, OPTN, IMP4, KIF5A, IK, RPL10A, PPIF, CALM2, NOLC1, TMOD2, CISD1, SEMA6B, LMO3, CCSAP, TSPYL1, MRPL33, HNRNPA2B1, CAP2, AKR1B1, ARMCX3, BNIP3, SYBU, NAPB, WDR47, SNRPE, SH3BGRL, SORBS1, PSMD12, RUFY3, RBFOX1, CBX5, RUNDC1, TIMM17A, NENF, RAC1, ALDH6A1, SMARCA2, HK1, NLRP1, MRPL53, FAM219A, NRXN3, BBLN, NDUFB4, GRM5, RBX1, SERINC3, DUT, C6orf136, NCDN, SELENOT, SGK1, RPS20, COQ8A, ARPP19, TADA3, PRDX5, PTOV1, GFAP, RWDD1, RBP4, CNTNAP1, HOMER1, FRMD4A, OGFRL1, SLC12A5, NAV2, PSMD7, EXTL2, VAMP1, BDH1, GAD1, ZFAND3, POMP, SDHA, SRRM3, DGUOK, DAGLA, MTX2, FRRS1L, CNKSR2, PLEKHA5, AK1, MKRN1, TUBB, AKAP5, PRNP, NUMBL, ABI1, TMED4, SPINT2, CHMP2A, TCEAL7, LRPAP1, DYNC1H1, MAGI1, AGBL4, UROS, MRPS11, SSBP1, SLC35F3, GSTP1, CTNNA2, LARP1, SATB1, BMERB1, MAP2, BLOC1S6, SNAP25, TSC22D1, RPS6KA5, CCNI, NDUFC2-KCTD14, HSPE1, PFDN1, SPCS1, ATP5F1B, ATP5F1A, CTSL, NSG1, SEMA7A, FKBP2, PAQR6, CTSA, FIS1, SCOC, NUDT14, COPE, EIF3L, CHMP4B, UBA1, HSPA13, BEX2, YARS1, SCD5, CYFIP2, CELSR2, TAX1BP1, NDUFB9, RHEB, GPRC5B, PDAP1, NDUFB10, GNG7, DAPK3, CALM1, FAM162A, BCL7B, TXNL4A, RNF41, SH2B1, NPAS3, DAZAP2, NDRG2, PLPPR4, PIGQ, TRMT112, MANBAL, HSP90AB1, ABCF2, RPS11, TMOD1, HSDL1, ATF2, PAPSS1, SUB1, TRNP1, EEF1G, TM7SF2, ARHGAP1, MAN2A2, FEM1B, KCNV1, GABRA1, DHRS7, KATNAL1, NDUFV2, EXOC7, TECR, FBXL16, ARHGDIG, TCEAL5, SAT2, TXN, MTIF3, ARL3, CABP1, REPS2, RAB24, CAMKK2, FAR1, KEAP1, CLEC2L, RORA, CNPY2, RPL3, MAPK8IP2, ARF5, HBB, RASAL2, NCKAP1, VWF, PIANP, RFK, IMP3, SPSB3, MPDU1, STMN1, TWF2, TM2D3, DSE, UQCRFS1, GNG3, YWHAB, MRTFA, KIFBP, MTLN, OXCT1, IFITM3, SYN2, GNPTAB, FH, MAPK1, EFNA3, NDUFB8, MRPL34, SLC8A2, ANXA7, GSTA4, H1-0, QKI, NELFB, NDUFAB1, HEPACAM, LMTK2, PDCD6, PGK1, SUMO1, MAGI2, GHITM, NRIP1, FBXO25, ITGB4, SLC38A2, CALM3, FAF1, MCM3AP, GPS2, NUCLEOLIN, SAMM50, SNRPD2, PIP5K1C, PQBP1, RUBCN, HECTD1, MOCS2, NABP2, PTK2B, EIF3D, DNER, NDUFB7, LYSMD2, SEC61G, RPL26, NDUFB6, ARL4C, DNAJA4, CSPG5, BLOC1S1, MRFAP1, TOMM5, CCM2, OPA1, BRK1, CAMTA1, GJA1, TUBA1A, YWHAZ, GPRASP3, STOML1, VIM, SCRG1, USP14, PRKACB, ZNF593, KIDINS220, LONP1, EPHA4, GDI2, DYM, HSBP1, MDH1, HMGCR, SYT4, BACE1, ATP1A1, EIF3A, PDE2A, SMYD3, EID1, HIPK2, BORCS8, MGAT3, LPIN2, FBXO44, MTUS2, NUDT3, ZBTB18, MIEN1, NDUFB1, RASGRF2, SH3GLB2, ARHGAP23, KDM2A, RPL23, CHCHD6, AHSA1, VAMP4, KCNC1, ATP5F1C, PNCK, TNRC18, TMEM248, OPCML, UPK3BL1, TSPAN7, PPP3CB, MT-CYB, DPY30, RPL19, BCAS2, GLUL, DENR, CTXN1, KIFAP3, DUSP3, POLR2B, FNBP1, GNB1, CLTB, SRP68, TMEM59, RPS25, GRIA2, FAIM2, RC3H2, PSMB2, DPP10, OXLD1, PSMB4, PDHA1, TPPP, ATP6V0E2, SYT13, PRPF8, RPL9, CTSB, VSIR, PSMB5, LENG8, KCNT1, SV2A, CRKL, CD200, GLOD4, NDUFA13, TTC33, TSPYL4, MED10, RNF170, CEP15, KHDRBS3, ATP6V1G2, PTK2, COPS9, ATXN10, TOMM70, GALNT8, ORC4, FAU, AHCYL1, ACTR10, MFSD6, HSP90AA1, ARL6IP1, PNMA3, SRM, RANBP1, VPS26B, PRELID1, ENY2, PPA1, NEO1, UBL3, FGFR1OP2, RPS3A, TRAPPC6B, ASPSCR1, TUBG2, LAMTOR4, PGAM1, HNRNPA0, ANAPC13, STOM, GDAP1L1, NSG2, CNTN5, LDHB, IGSF21, SF3B5, ARF1, MYO5A, MAPRE2, TCP1, TMEM25, CRK, CCDC28A, UBR2, DIRAS1, SLC2A13, COPS7A, CUL1, ATP9A, ARL8B, RAB11B, CAMSAP2, KCNS1, PI4K2A, AMD1, MPC2, CHCHD10, RPL28, PISD, KIF1C, UPF1, NSFL1C, THY1, EIF2S1, GOT2, SNCB, SERINC1, MRPL51, MRPL27, ATP2A2, LGMN, GLO1, ZNF428, IDS, TIMM17B, LIN7B, SNAP91, SSNA1, PPP2R1A, PDZD4, DNAJC6, PREPL, CNST, ANKH, CHMP1B, GPAA1, NRG1, PIP4K2C, SUGP2, COMMD6, MAGEE1, KXD1, SLC25A3, ATP5IF1, WASF3, ABR, ACAD9, CDIP1, FKBP8, PPP1R11, KCNMB4, CUTA, TRAPPC2L, LZTS3, TIMM10, TCF25, PCDH9, P4HTM, NDUFA6, SSB, C1QBP, EIF4H, RPL35A, ABI2, CKMT1B, C11orf58, NQO2, SLC14A1, NDUFA10, TMBIM1, SVIP, SIAE, LDOC1, NHP2, SGTB, DDA1, CHIC1, GCC2, NME1-NME2, GAA, PCP4, DTNA, CACNA2D3, RPS21, USP7, AK5, ISG15, EPB41L3, YME1L1, SPARCL1, CARTPT, LAMP5, USO1, DPP6, CERK, PTGES2, THAP7, WIF1, CFDP1, SOX9, ATP2B4, CBX7, RALYL, ADGRB3, UBE2F, CCNG2, CCT8, UQCRH, SLC60A1, CCDC25, STX16, RPS26, MRPL15, TBCB, RTN4R, ELOB, CD47, MACF1, RANBP2, PRDX6, NELL2, ULK1, GABARAPL2, EEF1A2, OTUD5, SMIM13, WSB2, CDC50A, RAB3GAP2, VPS11, SNRNP70, VPS16, MAT2B, RAB15, BLTP1, PTPRN, CADM1, PPP1R9A, IFI27L2, NAP1L3, CDK5R1, MAP1S, PTPA, NDUFB11, TEF, VDAC2, HCFC1R1, HINT3, MYL6, FHIT, SLC4A3, RNF187, MTPN, RPL27, FTH1, SEC11C, ZBTB20, ARL15, CAPZA2, RAD23A, RAB11FIP2, ITPKB, FKBP5, MYL6B, PEG10, ATP6V0A1, PHPT1, PHGDH, NRSN1, UCHL5, NUDT21, MAP2K1, SCN3B, KIFC2, ATG7, AMPH, GABRA4, ANAPC11, HTR2A, USP5, CNBP, ARL8A, RPS18, FBXL19, SLC1A3, LIN7C, TCEAL4, SAMD8, MEA1, WASHC3, LASP1NB, RUVBL2, AAGAB, ARPC2, ENOX1, SERP2, TRIM39-RPP21, MIA3, KIF3C, HSPH1, DRAP1, TESPA1, DDB1, RPL6, IQCJ-SCHIP1, GSTO1, IGF2R, C11orf87, EHD3, EIF2AK1, MRPL24, RNF14, KCNK1, UBE4A, CDK13, INO80B, JAK1, ITSN1, NRDC, GET1, UBL7, ATP6V0D1, ELAVL2, KIF21A, ORMDL1, PRPF6, KCNA2, PGAP4, NSF, TMEM87A, LAMTOR3, RPS8, LSAMP, NDUFA11, JMJD1C, ECE1, CEP170B, ITM2B, PSD3, MAGEF1, LMBRD2, CUX1, PRAF2, RPLP1, PSMB3, ARL6IP5, TANC2, GABBR2, C2CD5, DEXI, CCT7, ARHGDIA, EI24, GATB, ADGRL2, TOP2B, MIMS2, VAPA, CLIC4, RNMT, ACTN2, UROD, PSMA2, B4GALT5, SELENOH, RAN, SNAP47, PCDH19, RGCC, MPC1, MRPS34, SLC30A3, RIMS3, TUB, PPP3CA, DCC, YIPF3, RNPS1, RNF146, TMEM141, MATR3, MAPRE3, PRDM2, TCEA2, PSMC5, NUDCD3, SGSM2, ZBTB16, CFAP36, PTMA, TMEM151B, EXOC3, RBM6, RPA2, DDX24, DGCR2, ST8SIA3, HRAS, FOXJ3, ZMAT2, RPL36, NDUFS7, RPL32, NRG3, SBNO1, EIF3G, SUPT6H, RASGRF1, ATXN1, GPM6B, CAMK2N1, MYCBP2, TPM1, NFIA, ASMTL, PCDH10, PYURF, DCTN2, OGA, MICOS10, DUSP26, RPL14, ATP5PO, SPOCK2, KCNIP2, CARMIL2, EMC7, IDH3G, MTA3, TCAF1, SSU72, YPEL5, ANTKMT, CFL1, TNRC6B, SMAP2, GABRB2, WDR26, ABHD16A, STXBP1, SUGP1, PSMD1, ATP2B3, RTN3, NLGN1, ILK, ERC2, ADCY2, RBM17, CTDNEP1, C15orf61, PRRT3, TMEM132A, TSPAN13, PCDHA1, MT-ND4L, SLC1A1, SLC7A14, CCDC107, ATP6V1D, NDRG4, SCRN1, SULT4A1, IAH1, TMEM33, MKLN1, MT-CO2, TUBB3, DMAC1, GPX1, COX8A, EIF4A2, WASL, MAP4K4, PRSS3, MRPS26, XRCC6, DHX30, EMC6, PACSIN1, RPL36A, IGFBP7, SEZ6L2, RAB5A, TRIM28, MTCH1, MAGED1, SELENOW, SERPINF1, SNCA, FBLL1, SHISAL1, CALY, CPT1C, COX7A1, DPM3, SARAF, PGM2L1, SLC25A5, PRH1, NEFH, CA11, HAPSTR1, AHCY, RYR2, ICAM5, NDUFAF8, SLITRK4, ATP5MJ, JUN, FRMD5, PSMD8, IRF2BPL, RAB22A, HNRNPH2, CCSER1, NPDC1, MRPL41, UBQLN1, NGRN, SPCS2, CYP51A1, TMEM35A, LAMTOR5, RPL29, HPCAL1, TCEAL2, EFHD2, ALDOA, SNX3, NNT, TUBGCP4, FAHD1, VKORC1L1, ACAT2, ATP6V1B2, PAIP2, PTRH1, ARHGEF9, ATP5F1E, CAMTA2, NKAIN2, RPS24, CHMP5, NEFM, PLXDC2, RPL41, MT-ND6, COASY, PMP2, UNC79, NDUFAF4, RPL8, BTBD3, RPS14, HSPB1, PDK2, NAV3, UQCC1, CLVS2, REEP5, PPP2R2B, PSAP, GPR162, BAALC, RPS16, KIF5C, NPM2, AAMP, MYADM, CDC42, SAP18, COPS8, ENO2, SPTAN1, ALKBH5, RPS17, SCAF1, PRKG1, POLDIP2, RTL8A, DLG2, MAP1A, SKP1, GAD2, SLC39A10, SH3GL2, SOD1, ATL1, FEZ1, MAP1B, SGCB, COX7A2, L1CAM, SIRPA, TIAM2, RNF175, IQSEC1, BBOF1, IRGQ, MRPS25, BPNT2, NONO, SLC25A4, TJP1, TMEM230, PLXNA1, TCEAL3, LRRTM4, SASH1, RASD1, SNRPF, UBE2E3, LGALS1, STMN3, COX20, SNRPC, SNU13, SELENOI, ARF4, ARPC3, DDX42, GUCY1A2, MAPK9, ATP6V1A, ACLY, MED29, PPP2CA, ATP6V1G1, KLHDC3, HIVEP2, ATP5MF, FRYL, MRPL40, KIF3A, ARPC5L, IP6K2, SLC25A44, TUBB4B, HIGD1A, SREBF1, MZT2A, HBA2, NECAB2, CIPC, CXCL14, CHN1, HPCAL4, FXR2, SESN1, GUK1, AP3M2, SNX10, CAND1, CLSTN1, UBXN6, LDHA, FEZ2, OAZ1, RPLP0, CHMP1A, YWHAG, UQCR10, MMP24OS, MACIR, TIMM8B, ABCA3, CAMK2G, NIPSNAP1, TOMM34, EIF3I, HAX1, RTL8C, TOLLIP, ARL1, NCOA4, BNIP3L, GRHPR, PRR36, ATP5MC2, TCEAL1, TUBA1B, NDUFS6, TRHDE, TBCA, CRMP1, NAPG, MRPL57, LUC7L, PSMC6, SRP14, NDUFS3, PITHD1, ARL2BP, BCLAF1, UBE2V2, BCL2L2, YJEFN3, ACADVL, DENND4A, SPARC, RABAC1, ACSL3, TPGS2, TPI1, ACTG1, PBXIP1, KLHDC2, TUBB2A, COPRS, TRAPPC2, SIK3, RTF1, KLC1, HABP4, FAM171B, FNDC4, RPL34, FAXC, ELMOD1, CAPZB, ARL6IP4, AASDHPPT, EPDR1, MAN1B1, TOMM40, AURKAIP1, MT1G, APLP1, AP2S1, LMO4, SYT7, TUBA4A, SNN, DSCAM, FYRD1, TMEM14C, ABCC8, GLS, BIRC6, ACOT7, GABARAPL1, MRPS21, MT-CO3, COL5A3, VCP, DNAJA2, SF3A1, HOPX, STXBP5L, SYNGR3, CERS4, LARS1, TMEM9B, ACTB, TAF15, NDFIP1, EGR1, AP2A2, SLC6A7, HACD3, DPYSL2, ATOX1, GTF2A2, CWC15, PIN1, FUT9, GALNT16, CLCN4, LY6H, ENC1, ARHGEF2, C12orf57, ACTL6B, MADD, ADORA1, BEX3, SARNP, LEPROTL1, NECAB1, SMIM26, ARHGEF3, BTBD8, EIF3K, MAF1, STK25, ATP5PD, EBNA1BP2, SNAI3, WBP4, JTB, GNAZ, NPTN, HSPA1A, HAGH, FBXO11, NCOA1, UQCRB, SUMO2, C1orf115, ASIC2, ABAT, MT-ATP6, SLC25A6, PJA2, THOC7, PSMC2, VGF, LYNX1, KCNB1, RHBDL1, AP3B2, VAPB, HNRNPDL, MAP7, STAT3, TMEM259, PHACTR1, CERT1, FYTTD1, ARNT2, GABRB1, COX14, CADM2, RAB4A, ATP5ME, ARL16, RAB3A, CX3CL1, TLN2, FXYD7, MTMR9, SLC9A7, MRPS6, NACA, EDC4, CKMT1A, PRRC2C, MDH2, HSPBP1, EEIG2, CIAO2B, BAIAP3, LY6E, PIK3R1, CFAP20, COX17, APBB1, CD99L2, TOMM22, MRPL12, RACK1, APOO, SNCG, STOML2, RPL35, UBL5, CASKIN1, GABRG2, CHST1, KBTBD11, C1orf216, RAB6A, PANK3, SERF2, PEX26, LINGO1, TFPT, CAMK2N2, ADRM1, SSH2, MPPED1, BRD8, UNC80, PRKAR1A, TRIM23, GNG2, SYT1, MAT2A, TMEM167A, YTHDF3, PAM16, RPL37, FIBP, RPS3, NISCH, PKIA, SLC38A1, ID2, RBBP7, RTCA, POLR3A, PMP22, CZIB, MPG, SREBF2, APOD, TPRG1L, NAP1L5, CD83, ATP6V1E1, SCCPDH, SSR3, VAMP2, HSPA8, FDX2, PAK1, APMAP, MAGED2, RBM8A, TPCN1, PMPCA, CMPK1, VSTM2L, VPS28, PLCL1, ACTR1B, RETREG2, NT5C3B, FN3KRP, TPD52, NR2F1, SSRP1, SAR1B, TENM2, NDUFS2, UBR5
